Paper: PMC7115097
Gene lists read by software from the paper's tables and supplementary files (Rummagene). Names were converted to human gene symbols, whatever the organism studied; row order is not kept.

Column: main.nxml--Symbol
Caption: and the score is calculated with an algorithm based on p-scores derived from q-values. **Table 1**  Complete list of up- and down-regulated genes in the aorta after treatment with AZ6983, ranked by q-valueIMPDH1SREBF1LPCAT3Scd2MBD6LTFSLC22A23Apoc1PXNUTP14CIGHG1CmahSPON2NgpPTGESABCA1Scd4GP1BACSF3RH2-M1/H2-M9ADRB2MXD1NPAS2SYTL1LENG8WNT2NAV2STILESM1CD177CLK1PABPC1PITPNM1MGAMPGLYRP1DENND1AStfa2/Stfa2l1BLVRBPAX1PCCYP26B1Acaa1bCAMPSCARB1Ifitm6VWFPACS1SLC12A7KLHL4GIGYF1DENND2DPRKDCGGACTNNATATP6V1C1COL2A12210407C18RikIBSPOTUD6BPDE1CTCAPHEPHL1NUDT4CRISPLD1CLEC3AS100BLAPTM4BCTSZEFR3AGLDNATP6V1AMED10PON1HCFC1R1MSI2AK4DPP10
Genes (66): ABCA1 ADRB2 AK4 ATP6V1A ATP6V1C1 BLVRB CAMP CD177 CLEC3A CLK1 COL2A1 CRISPLD1 CSF3R CTSZ CYP26B1 DENND1A DENND2D DPP10 EFR3A ESM1 GGACT GIGYF1 GLDN GP1BA HCFC1R1 HEPHL1 IBSP IMPDH1 KLHL4 LAPTM4B LENG8 LPCAT3 LTF MBD6 MED10 MGAM MSI2 MXD1 NAV2 NNAT NPAS2 NUDT4 OTUD6B PABPC1 PACS1 PAX1 PC PDE1C PGLYRP1 PITPNM1 PON1 PRKDC PTGES PXN S100B SCARB1 SLC12A7 SLC22A23 SPON2 SREBF1 STIL SYTL1 TCAP UTP14C VWF WNT2
